Source: Rummagene, which extracts columns of genes from supplementary tables. Genes are given as human symbols even where the study used another organism, and not in the table's order.

Genes (278): A2M, ACKR1, ACKR3, ACTR1A, ADAMTS2, ADCY7, ADCY9, ADCYAP1, ADGRE2, ADORA3, ADRA2A, AGT, AGTR1, ALB, APLNR, ATP2B4, AURKA, AURKB, BIRC5, BRCA1, BUB1, BUB1B, C1QA, C1QB, C1QC, C1R, C1S, C3, C3AR1, C5, C5AR1, CALCRL, CCL11, CCL19, CCL2, CCL20, CCL21, CCL4, CCL5, CCNA2, CCNB1, CCNB2, CCNE2, CCR1, CCR2, CCR5, CCR7, CD36, CDC20, CDC23, CDC25B, CDC25C, CDC45, CDC6, CDC7, CDCA8, CDK1, CDK2, CDKN2A, CDKN2C, CDT1, CENPA, CENPE, CENPF, CENPH, CENPK, CENPM, CENPN, CENPU, CFD, CHEK1, CHRM3, CLU, CNR1, COL10A1, COL11A1, COL12A1, COL14A1, COL15A1, COL16A1, COL18A1, COL27A1, COL4A1, COL4A2, COL4A5, COL5A1, COL5A2, COL6A1, COL6A2, COL6A3, COL8A1, COL8A2, COP1, CRH, CSNK1D, CSNK1E, CTRB2, CX3CL1, CX3CR1, CXCL10, CXCL11, CXCL12, CXCL13, CXCL2, CXCL6, CXCL8, CXCL9, CXCR2, CXCR4, CYSLTR1, DBF4, DCTN1, DHFR, DIDO1, E2F4, E2F5, EDN1, EDN3, EDNRA, EDNRB, EGF, F13A1, F2R, F2RL2, F8, FBXO5, FEN1, FGA, FGB, FGG, FGR, FLNA, FN1, FPR1, FPR3, FZD1, FZD7, GAS6, GCG, GINS1, GINS2, GNAI1, GNAI2, GNAL, GNG11, GNG2, GPR18, GPR65, GRP, GUCY1A1, GUCY1B1, H2AX, H2BC21, H2BC5, H2BC9, HEBP1, HGF, HJURP, HTR2B, IAPP, IGF1, IRAG1, ITPR1, ITPR2, KCNMA1, KIF18A, KIF20A, KIF23, KIF2C, KNL1, KNTC1, LMNB1, LPAR1, LPAR6, MAD1L1, MAD2L1, MAPK14, MCM10, MCM2, MCM3, MCM4, MCM5, MCM6, MCM7, MDM2, MIS18A, MMP11, MMP2, MMRN1, NDC80, NEK2, NPY1R, NUF2, NUMA1, NUP85, NUP98, OIP5, OPN3, OR2W3, ORC4, ORC5, ORC6, P2RX1, P2RY10, P2RY12, P2RY13, P2RY14, PCOLCE, PDE10A, PDE1A, PDE3A, PDE5A, PENK, PLCB1, PLEK, POLD2, POLE2, POLR2F, POLR2I, PPBP, PPP2R5C, PPP2R5E, PPY, PRKACB, PRKAR2B, PRKCB, PRKG1, PROS1, PRSS1, PSMD13, PSMD3, PSMD5, PSME4, PTCH1, PTGER3, PTGER4, PTTG1, RANGAP1, RFC2, RFC3, RFC4, RPA3, RRM2, RUVBL1, S1PR1, S1PR3, SCG3, SCTR, SERPINA1, SERPINE1, SERPING1, SERPINH1, SGO2, SKP2, SLC8A1, SPARC, SPC25, SRGN, SST, STXBP3, SUN2, TGFB1, TGFB2, THBS1, TOP2A, TP53, TPSAB1, TUBA4A, TUBG1, TYMS, UBE2C, VEGFC, VIP, VWF, WNT2, WNT5A, ZWILCH, ZWINT
Column: gm544-S2.xls-Sheet1-Gene
Caption: Figure 4 shows 7**2**  Additional file 2: Table S1Core genes from each pathway with the expression frequency value in the PDX models and human primary tumors and presence or absence in each functional group  Click here for file

Paper: PMC4062047
